Paper: PMC9729304 (part 8 of 25)
Gene lists read by software from the paper's tables and supplementary files (Rummagene). Names were converted to human gene symbols, whatever the organism studied; row order is not kept.

Column: 41467_2022_35043_MOESM8_ESM.xlsx-SD_Control_cluster4-gene
Caption: cell expressing G2/M cell cycle phase markers (G2/Mhigh) or progenitor-like cells expressing alveolar markers (Elf**5**)  Supplementary Dataset 5
Genes (1452): ABHD14B, ABHD17B, ACAA2, ACACB, ACBD3, ACER2, ACER3, ACKR3, ACLY, ACOT1, ACP3, ACP6, ACSL1, ACSL3, ACSL4, ACTA1, ACTA2, ACTB, ACTG1, ACTG2, ACTN1, ACTN4, ACTR1B, ACTR3, ACVR1, ADAM17, ADAMTS1, ADAMTS2, ADAMTS4, ADD1, ADD3, ADGRA3, ADGRG1, ADGRL2, ADSS2, AEBP1, AFAP1, AFDN, AFTPH, AGPAT3, AGPAT4, AJUBA, AKAP12, AKIRIN1, AKR1A1, AKR1B1, AKT3, ALCAM, ALDH2, ALDOA, ALDOC, ALPL, AMD1, ANGPTL4, ANK3, ANKRD12, ANKRD13C, ANKRD50, ANO1, ANO6, ANTXR1, ANXA1, ANXA11, ANXA2, ANXA3, ANXA4, ANXA5, ANXA6, ANXA8, APH1A, API5, APOE, APPL2, AQP5, AR, AREG, ARF3, ARG1, ARG2, ARHGAP20, ARHGAP21, ARHGAP42, ARHGAP5, ARHGAP8, ARHGEF10, ARHGEF25, ARID5A, ARL13B, ARL4A, ARPC1A, ARPC1B, ARPC2, ARRDC1, ARRDC4, ART4, ASAP1, ATP1B1, ATP1B3, ATP2B1, ATP2B4, ATP2C2, ATP5F1E, ATP5ME, ATP5MG, ATP5PF, ATP6V1B1, ATP6V1B2, ATP6V1E1, ATRN, ATRNL1, AXL, AZIN1, B2M, B3GNT2, B4GALT5, BACE2, BAG3, BAIAP2, BAIAP2L1, BARX2, BASP1, BAZ1A, BCAM, BCAR1, BCHE, BCKDHB, BCL10, BCL2L11, BCL7C, BCO2, BHLHE40, BICDL2, BIRC2, BIRC3, BLOC1S6, BLTP3B, BMP7, BNIP2, BOD1L1, BOK, BPGM, BRMS1, BSPRY, BST2, BTG1, BTG2, BTN1A1, C1GALT1, C1R, C4B, CABCOCO1, CACNA2D1, CADPS2, CALD1, CALM2, CALML3, CALU, CAMK2N1, CAP1, CAPZB, CARHSP1, CASP8AP2, CAV1, CAV2, CAVIN1, CAVIN3, CBLC, CBX1, CCDC107, CCDC136, CCDC25, CCDC50, CCDC88A, CCDC88C, CCN2, CCND1, CCND2, CCNG1, CCNL1, CCSER1, CCT4, CCT7, CD14, CD164, CD24, CD320, CD44, CD59, CD63, CD82, CD9, CD99, CDC50B, CDCP1, CDH1, CDH13, CDK17, CDK5RAP2, CDO1, CDR2, CEACAM1, CEBPB, CEP164, CEP70, CFH, CFI, CFL1, CFL2, CGN, CGNL1, CHD2, CHI3L1, CHIC2, CHKA, CHL1, CHST1, CIAO2A, CIB2, CIRBP, CITED1, CITED2, CKAP4, CKB, CKS2, CLCA1, CLCN3, CLDN3, CLDN4, CLDN7, CLDN8, CLIC1, CLIC4, CLINT1, CLK1, CLMN, CLSTN1, CLTA, CLTB, CLU, CMIP, CMSS1, CMTM8, CNN1, CNN3, CNPY2, COBL, COL12A1, COL14A1, COL16A1, COL17A1, COL18A1, COL4A1, COL4A2, COL4A5, COL4A6, COL5A2, COL6A2, COL7A1, COL9A2, COMT, COPG1, COPZ2, COTL1, COX5A, COX6A1, COX6C, COX8A, COXFA4, CP, CPNE8, CR1L, CRABP2, CRB3, CREB5, CRELD1, CRIM1, CRIP2, CRISPLD2, CSAD, CSF1, CSN1S1, CSN3, CSNK1A1, CSRP1, CST6, CSTB, CTDSPL2, CTIF, CTNNA1, CTNNAL1, CTSA, CTSB, CTSC, CTSH, CTTNBP2NL, CX3CL1, CXADR, CXCL1, CXCL10, CXCL14, CXCL2, CYB561, DAB2, DACT3, DAG1, DAPK1, DBI, DBN1, DCBLD2, DCDC2, DCLK1, DDAH2, DDIT3, DDIT4, DDT, DDX54, DECR1, DEK, DENND2B, DEPTOR, DEXI, DGKA, DHRS7, DHX32, DKK3, DLG1, DLL1, DMD, DNAJB1, DNAJB9, DNAJC10, DNAJC21, DNAJC3, DNAJC8, DNM1L, DNMBP, DOCK3, DOCK8, DOK1, DPEP1, DPYSL3, DSC3, DSG2, DSG3, DSP, DST, DSTN, DUOX1, DUSP1, DUSP16, DUSP22, DUSP6, DUSP7, DYNC1I2, DYNC1LI2, DYNLL1, DYNLRB2, DYRK2, DYRK3, DZIP1, DZIP1L, ECE1, ECI1, EDF1, EDRF1, EEF1A1, EEF1B2, EEF1D, EEF1G, EEF2, EEPD1, EFHD2, EFNB1, EGFL8, EHD2, EHD4, EHF, EID1, EIF2A, EIF2AK2, EIF2S3, EIF3F, EIF3G, EIF3H, EIF3J, EIF3M, EIF4A2, EIF4B, EIF4E3, EIF4G3, EIF6, ELF3, ELF5, ELL2, ELOB, ELOC, EMC10, EMP1, ENC1, ENG, ENPP3, EPAS1, EPB41L2, EPCAM, EPHB4, EPRS1, EPS15, EPS8L2, EPSTI1, ERBB3, ERBIN, ERMP1, ERP29, ERRFI1, ESD, ESRP1, ETHE1, ETS2, ETV5, EVA1B, EVA1C, EXT1, EZR, F11R, F2RL1, F3, FABP5, FADS1, FAM114A1, FAM177A1, FAM20C, FAM241B, FAM89B, FAR1, FASN, FAT1, FAU, FBLIM1, FBLN2, FBN1, FBN2, FBXL22, FBXO32, FDPS, FEM1B, FERMT1, FERMT2, FEZ1, FGF1, FGFR1, FGFR2, FGFRL1, FHDC1, FHIP2A, FHL3, FHOD3, FILIP1L, FKBP9, FLNA, FLNC, FLT1, FMOD, FNDC1, FOSB, FOSL1, FOXP1, FRK, FRMD6, FRMD8, FST, FSTL1, FSTL3, FTH1, FURIN, FXYD3, GABARAPL2, GADD45A, GADD45B, GADD45G, GALNT18, GALNT2, GALNT3, GALNT7, GAPDH, GAS1, GAS7, GATA3, GATD3, GCC2, GEM, GFPT1, GFPT2, GFRA3, GFUS, GGH, GGTA1, GHR, GJA1, GJB2, GK, GKAP1, GLRX5, GLUL, GM2A, GNAI2, GNE, GNG10, GNG13, GNL1, GOLIM4, GOLM2, GOLPH3, GP2, GPC1, GPC4, GPM6B, GPR155, GPRC5B, GPSM2, GPSM3, GPX1, GPX2, GPX8, GRPEL2, GSN, GSS, GSTA4, GSTP1, GTF2F2, H1-4, H2AZ2, H4C2, HACD1, HAS2, HBEGF, HDGFL3, HEG1, HERC6, HEXA, HIF1A, HK1, HK2, HMGN2, HMOX1, HNRNPU, HOOK1, HOPX, HP1BP3, HRAS, HS6ST1, HSDL2, HSP90AA1, HSP90AB1, HSPA14, HSPA1B, HSPA2, HSPA4L, HSPA5, HSPA8, HSPB1, HSPB8, HSPD1, ICA1, ICAM1, ID2, ID3, ID4, IDH1, IER5, IFI44, IFITM1, IFRD1, IGBP1, IGFBP2, IGFBP5, IGFBP7, IL17B, IL18, IL33, IL6, IL6R, ILK, IMPDH2, INAVA, INHBB, INSIG1, IPO7, IQGAP2, IRAG1, IRF1, IRS2, IRX1, IRX4, IRX5, ISG20, IST1, ITGA3, ITGA6, ITGA8, ITGB1, ITGB4, ITGB6, ITM2B, ITM2C, ITPR2, ITPRID1, ITSN2, IVNS1ABP, JADE1, JAG2, JAM3, JDP2, JUN, JUND, KANK1, KAZN, KCNH1, KCNK1, KCNK5, KCNMA1, KCTD1, KCTD14, KCTD4, KIF13A, KIF13B, KIF5B, KIRREL1, KIT, KITLG, KLF10, KLF4, KLF6, KLHDC8B, KLHL24, KLHL29, KLHL42, KRAS, KRT14, KRT15, KRT17, KRT18, KRT19, KRT5, KRT8, LAD1, LALBA, LAMA1, LAMA5, LAMB1, LAMB3, LAMC1, LAMC2, LAPTM4A, LBH, LBP, LCMT1, LCN2, LDHA, LDLR, LDLRAD3, LEFTY1, LEPROT, LGALS1, LGALS7, LGALS9, LGALSL, LGMN, LHFPL6, LIMS2, LIPA, LIPE, LIX1L, LMNA, LMO1, LMO7, LMOD1, LPAR1, LPL, LPP, LRATD1, LRBA, LRIG3, LRP1, LRP6, LRRC8C, LRRC8D, LRRFIP1, LRRFIP2, LSR, LTBP2, LTBP3, LTBP4, LTBR, LTC4S, LUC7L3, LUZP1, LYN, LYPD3, MACC1, MACF1, MAEA, MAFB, MAFF, MAGED2, MAGI2, MAGI3, MAGT1, MAL2, MAN1A1, MAN1A2, MAN2A1, MAN2B1, MANF, MAP1B, MAP3K2, MAP3K20, MAP3K8, MAP7, MAP7D1, MAPK14, MAPKAPK2, MAPKAPK3, MARVELD1, MAT2A, MATN2, MBD2, MBNL2, MBP, MCEE, MDH1, MDK, MDM2, ME1, MEDAG, MESD, MET, METTL9, MFGE8, MFSD2A, MGLL, MGP, MGST1, MGST3, MIA, MIA2, MICALL1, MID1, MIDEAS, MINDY2, MKNK2, MLPH, MME, MPDU1, MPST, MPZL2, MRFAP1, MRPL52, MRPS33, MSN, MSRB1, MSRB3, MT-ATP6, MT-CO1, MT-CO2, MT-CO3, MT-CYB, MT1M, MT2A, MTCH1, MTHFD2, MTMR10, MUC15, MUSTN1, MXRA8, MYADM, MYB, MYBBP1A, MYBL1, MYD88, MYG1, MYH10, MYH11, MYL12A, MYL6, MYL9, MYLK, MYO5C, MYO6, MYOF, N4BP1, NABP1, NACA, NAMPT, NASP, NAXD, NBL1, NCALD, NCOA1, NCOA7, NDFIP2, NDRG1, NDUFA11, NDUFA5, NDUFB8, NDUFB9, NECTIN1, NECTIN2, NECTIN4, NEDD4, NEDD4L, NEDD9, NET1, NEXN, NFE2L1, NFE2L2, NFIB, NFIL3, NFKBIA, NFKBIZ, NGEF, NGFR, NHERF1, NIBAN1, NIBAN3, NID1, NIPA2, NIPSNAP2, NKTR, NME3, NOB1, NOCT, NOP53, NPAS2, NPC2, NPDC1, NPM1, NPTN, NR1D2, NR4A1, NRARP, NRDC, NRG1, NRP1, NRTN, NSA2, NSMCE4A, NT5E, NTN1, NUCB2, NUCKS1, NUMBL, NXPH3, OAF, OAZ1, OCLN, ODC1, OGFRL1, OGT, OLAH, OLFM2, OPHN1, ORAI1, OSBPL1A, OSMR, OSTM1, OTOS, OVOL1, OXA1L, P3H1, P3H3, P4HA1, P4HB, PABPC1, PABPC4, PABPN1, PAFAH1B3, PAK6, PALM2AKAP2, PALMD, PALS1, PAM, PAMR1, PANX1, PAPSS1, PAQR6, PARD6B, PARD6G, PARK7, PARVA, PAWR, PBX3, PBXIP1, PCDH7, PCDHGC3, PCP4, PDCD4, PDCL3, PDE4B, PDGFA, PDGFB, PDK4, PDLIM1, PDLIM2, PDLIM3, PDLIM4, PDLIM7, PDPN, PDZK1IP1, PDZRN3, PEBP1, PEG3, PER3, PERP, PFDN1, PFKP, PFN1, PGAM1, PGK1, PGRMC2, PHACTR2, PHAX, PHB1, PHLDA1, PHLDA3, PHLDB1, PHLPP1, PHPT1, PHYHD1, PIEZO1, PIK3CB, PIN1, PITPNA, PKIB, PKP1, PLA2G12A, PLA2G4A, PLAAT3, PLAC8, PLAT, PLAUR, PLCE1, PLEC, PLEKHA4, PLEKHB1, PLEKHF1, PLET1, PLIN2, PLK2, PLOD1, PLP2, PLPP2, PLS3, PLSCR1, PLXDC2, PLXNB2, PMEPA1, PNISR, PNP, PNRC1, PODXL, POF1B, POFUT2, POGLUT1, POLR1F, POMGNT1, POPDC2, POSTN, PPFIBP1, PPIA, PPIC, PPIF, PPIL4, PPL, PPP1CA, PPP1CB, PPP1R10, PPP1R12A, PPP1R12C, PPP1R14A, PPP1R14B, PPP1R18, PPP1R36, PPP1R9A, PPP2CB, PPP2R3A, PPP3R1, PRAG1, PRDX1, PRDX3, PRDX4, PRDX5, PREX2, PRICKLE1, PRICKLE2, PRKAR1A, PRKCA, PRKCI, PRLR, PRMT1, PRNP, PROCR, PROS1, PRR27, PRR7, PRSS22, PRSS23, PRSS8, PRXL2A, PSAP, PSMA3, PSMB2, PSMB3, PSMD1, PSMD7, PSME4, PTGDS, PTGES, PTGES3, PTGFRN, PTK2B, PTMS, PTN, PTPN11, PTPRF, PTPRZ1, PURB, PVR, PXDC1, PXN, PYGL, QSOX1, RAB10, RAB11B, RAB11FIP1, RAB17, RAB20, RAB21, RAB24, RAB25, RAB27A, RAB5C, RAB5IF, RAB6A, RAB7B, RACK1, RAI14, RALBP1, RASEF, RASGRP3, RASL11A, RASSF3, RB1, RB1CC1, RBBP4, RBBP8, RBFOX2, RBM47, RBMS3, RBP1, RBPMS, RCAN1, RCL1, RCN2, RCN3, RECQL, REEP3, RELL1, REXO2, RFLNB, RGS12, RHEB, RHOC, RHOJ, RHOV, RHPN2, RILPL1, RIN2, RIPK1, RNASET2, RND1, RNF125, RNF144B, RNF187, ROCK1, ROMO1, RPH3AL, RPL10, RPL10A, RPL11, RPL12, RPL13, RPL13A, RPL14, RPL15, RPL17, RPL18, RPL18A, RPL19, RPL22L1, RPL23, RPL23A, RPL24, RPL26, RPL27A, RPL28, RPL29, RPL3, RPL30, RPL31, RPL32, RPL34, RPL35, RPL36, RPL36A, RPL36AL, RPL4, RPL41, RPL5, RPL6, RPL7, RPL9, RPLP0, RPLP1, RPP21, RPS11, RPS12, RPS15, RPS15A, RPS16, RPS17, RPS18, RPS20, RPS21, RPS24, RPS27, RPS28, RPS29, RPS3, RPS3A, RPS4X, RPS5, RPS6KA1, RPS6KA5, RPS7, RPS8, RPSA, RRAGA, RRAS, RRBP1, RSRC2, RSRP1, RSU1, RTN3, RTN4, RYR3, S100A10, S100A6, SAMD4A, SAT1, SBSN, SCAMP2, SCARB1, SCD5, SCG5, SCHIP1, SCNN1B, SCNN1G, SCX, SDC1, SDC4, SDCBP, SDF2, SEC11A, SEC11C, SEC14L1, SEC61G, SELENOF, SEMA3C, SEMA4C, SEMA5A, SERINC5, SERPINB5, SERPINB9, SERPINE1, SERPING1, SERPINH1, SESN2, SESN3, SESTD1, SFN, SFR1, SFRP1, SGCB, SGK1, SGPP1, SH2D4A, SH3D19, SH3GLB1, SH3PXD2A, SHANK2, SHISA5, SHROOM3, SIK1, SKI, SKP1, SLC14A1, SLC16A1, SLC1A1, SLC20A1, SLC25A24, SLC25A4, SLC2A1, SLC30A4, SLC35B1, SLC37A3, SLC38A2, SLC3A2, SLC41A1, SLC45A3, SLC4A4, SLC5A8, SLC66A2, SLC6A14, SLC7A5, SLIT3, SLK, SMAGP, SMAP1, SMARCA1, SMARCA2, SMARCE1, SMCO4, SMIM22, SMIM3, SMOC2, SMOX, SMTN, SNAI2, SNAPC3, SNORC, SOCS1, SOCS3, SOCS5, SOD2, SORBS1, SORT1, SOX9, SPARC, SPATA13, SPATS2L, SPG21, SPHK1, SPINT1, SPIRE1, SPOP, SPRED1, SPRY1, SQOR, SQSTM1, SRC, SREBF1, SRGN, SRP14, SRPK2, SRPX, SRSF6, SS18, SSBP3, SSPN, ST14, ST3GAL4, STARD10, STEAP4, STIM1, STIM2, STMN1, STOM, STON2, STRBP, STX11, STXBP3, SULF1, SULF2, SUSD6, SUZ12, SVIL, SWI5, SYAP1, SYNM, SYNPO2, TACC1, TACSTD2, TAF10, TAGLN, TAGLN2, TALDO1, TANK, TAP1, TBC1D9, TC2N, TCEAL9, TCF20, TCF7L2, TEAD1, TEC, TECR, TENM2, TEP1, TES, TF, TFAM, TFAP2C, TGFB1I1, TGFB3, TGFBR3, TGM2, THBS1, THRSP, TIAM1, TIMM13, TIMP1, TIMP2, TIMP3, TIMP4, TIPARP, TJP2, TLN1, TM4SF1, TMA7, TMCC3, TMEM123, TMEM150C, TMEM176A, TMEM179B, TMEM200A, TMEM200C, TMEM254, TMEM263, TMEM41A, TMEM47, TMEM51, TMF1, TMOD3, TMPRSS2, TMPRSS4, TMSB10, TMSB4X, TMTC4, TNFRSF1A, TNFRSF21, TNFSF10, TNS3, TOP1, TOR2A, TP53, TP63, TPBG, TPD52, TPM1, TPM2, TPM3, TPM4, TRAPPC6A, TRIB1, TRIB3, TRIL, TRIM2, TRIM25, TRIM29, TRIOBP, TRMT6, TRPC3, TRPS1, TSC22D1, TSPAN12, TSPAN2, TSPAN3, TSPYL1, TUBA1A, TUBA1C, TUBB, TUBB4B, TUBB6, TWSG1, TXNDC17, TXNIP, TXNRD1, UACA, UBA52, UBE2D1, UBE2E3, UBE2H, UBE2M, UBE2S, UCP2, UGDH, UGT1A1, ULK1, UNC5B, UPK1B, UQCRQ, USP14, USP24, USP32, USP46, USP54, USP6NL, VASN, VAV3, VCAN, VCL, VEGFA, VEZF1, VGLL4, VIM, VMP1, VPS29, VPS36, VPS37B, VSIR, VTCN1, VWA1, WASHC4, WDR1, WDR55, WFDC2, WIPF1, WLS, WNT10A, WNT11, WNT4, WNT5B, WNT6, XBP1, XDH, YAF2, YBX1, YBX3, YWHAB, YWHAQ, YWHAZ, ZBTB20, ZBTB38, ZC3H12A, ZC3H7B, ZCCHC7, ZFAND2A, ZFAND5, ZFP36, ZFP36L1, ZFP36L2, ZFP91

Column: 41467_2022_35043_MOESM8_ESM.xlsx-SD_Control_cluster6-gene
Caption: cell expressing G2/M cell cycle phase markers (G2/Mhigh) or progenitor-like cells expressing alveolar markers (Elf**5**)  Supplementary Dataset 5
Genes (1170): AAMP, ABCA1, ABCF1, ABHD5, ACACB, ACADL, ACAP2, ACAT1, ACER2, ACER3, ACSL3, ACSL4, ACTA2, ACTB, ACTG1, ACTG2, ACTN1, ACTN4, ACTR2, ACTR3, ADAMTS3, ADAMTS9, ADGRA3, ADGRG1, ADGRL2, ADSS2, AEBP1, AFAP1, AFF4, AGPAT4, AHNAK, AK3, AKIRIN1, AKR1A1, AKR1B1, AKR7A2, ALDH2, ALDH7A1, ALDOA, ALDOC, ALPL, AMD1, AMPD3, ANGPTL4, ANKRD11, ANKRD13C, ANP32E, ANTXR1, ANXA4, ANXA5, ANXA8, APBB1IP, API5, APLP2, APOE, AQP5, ARCN1, AREG, ARF5, ARG2, ARHGEF2, ARID5A, ARL13B, ARL4A, ARPC1B, ARPC2, ARPC3, ARPC5, ARPC5L, ARRDC1, ASAP1, ASPH, ATF3, ATOX1, ATP1B3, ATP2A2, ATP2B4, ATP2C2, ATP5F1A, ATP5F1B, ATP5F1E, ATP5IF1, ATP5MC1, ATP5MC3, ATP5ME, ATP5MF, ATP5MG, ATP5PD, ATP5PF, ATP5PO, ATP6V0C, ATP6V0E1, ATP6V1B1, ATP6V1G1, ATRN, AXL, AZIN1, B3GNT2, BAG3, BAIAP2, BAIAP2L1, BARX2, BAZ1A, BCAM, BCHE, BCL10, BCL2L11, BCO2, BECN1, BGN, BHLHE40, BIRC2, BIRC3, BIRC6, BOD1L1, BOK, BRI3, BSG, BTG2, BTG3, BTN1A1, BZW1, C1R, C4B, CABCOCO1, CACNA2D1, CADPS2, CALD1, CALM2, CALM3, CALML3, CALU, CAMK2N1, CAMK4, CAMSAP2, CAP1, CAPN2, CAPZA2, CAPZB, CASP8AP2, CAV1, CAV2, CAVIN1, CAVIN3, CCAR1, CCDC107, CCDC50, CCDC88A, CCN1, CCN2, CCNG1, CCNL1, CCT3, CCT6A, CD14, CD200, CD24, CD44, CD48, CD63, CD9, CDC14A, CDC37L1, CDC42EP3, CDCP1, CDH13, CDK2AP1, CDV3, CEACAM1, CEBPD, CEBPZ, CEP70, CEP85L, CETN2, CFL1, CGN, CGNL1, CHD1, CHI3L1, CHIC2, CHKA, CHL1, CHMP5, CHST1, CHUK, CIRBP, CISD1, CISD2, CITED1, CITED2, CKB, CKS2, CLCA1, CLDN3, CLDN4, CLDN7, CLDND1, CLIP1, CLK1, CLPTM1L, CLTA, CLTB, CMIP, CMPK1, CMTM8, CNN1, CNN3, COBL, COL12A1, COL14A1, COL17A1, COL18A1, COL2A1, COL4A1, COL4A2, COL4A5, COL5A2, COL7A1, COL9A2, COMT, COPB1, COPE, COTL1, COX17, COX6A1, COX6C, COX7A2, COX7B, COX8A, COXFA4, CP, CPNE8, CREB5, CREM, CRIM1, CRISPLD2, CSAD, CSN1S1, CSNK1D, CSNK1G2, CSRNP1, CSRP1, CST3, CST6, CTNNAL1, CTSD, CXCL1, CXCL12, CXCL14, CXCL2, CYC1, CYCS, CYP51A1, CYTIP, DAAM1, DAB2, DAD1, DAG1, DAPK1, DCLK1, DDAH2, DDIT3, DDX24, DDX5, DDX6, DEK, DENND2C, DENND4A, DESI2, DEXI, DGKI, DHX9, DKK3, DLK2, DLL1, DMD, DNAJA1, DNAJA2, DNAJB4, DNAJB6, DNAJC10, DNAJC8, DOCK1, DOCK3, DOCK8, DPEP1, DPH3, DPM1, DSC3, DSP, DST, DSTN, DUOX1, DUOXA1, DUSP6, DUSP7, DYNLL2, DYNLRB2, DYNLT1, DYRK2, ECE1, ECH1, ECHDC1, EDF1, EEPD1, EFR3A, EGR1, EHBP1, EHF, EID1, EIF2S2, EIF3A, EIF3C, EIF4A1, EIF4A2, EIF4A3, EIF4E, EIF4G1, EIF4G2, EIF4G3, EIF5A, EIF6, ELF3, ELF5, ELOB, EMC10, EMC6, EML4, ENC1, ENG, ENO1, ENPP3, ENY2, EPB41L2, EPB41L5, EPN2, EPRS1, EPS15, EPS8, ERBB3, ERF, ERH, ERP29, ERP44, ERRFI1, ESRP1, ETF1, ETS1, ETS2, ETV5, EVA1C, EXT1, EZR, F3, FADS1, FAM13B, FAM184A, FAT1, FBLIM1, FBXL22, FBXO32, FBXW7, FDPS, FERMT1, FERMT2, FGF1, FGFR1, FGFR2, FGFRL1, FHOD3, FJX1, FKBP4, FLNA, FLNB, FMOD, FNBP4, FOS, FOSB, FOSL1, FOXC1, FOXO1, FOXP1, FRMD4B, FRMD6, FRYL, FST, FSTL1, FTH1, FURIN, G3BP1, G3BP2, GADD45A, GADD45B, GADD45G, GALNT7, GAPDH, GAS1, GEM, GFPT1, GJA1, GLG1, GLO1, GLUL, GNG10, GNG13, GNG5, GNL3, GNL3L, GOLIM4, GOLM2, GOLPH3, GOT2, GPC4, GPM6B, GPSM3, GPX4, GRB2, GSN, GSS, GSTA4, GSTP1, GTF2A2, GTF2F2, H2AZ2, H3-3A, H3-3B, H3-5, H4C2, HADHA, HADHB, HAS2, HDAC2, HDGF, HDGFL3, HERPUD1, HIBADH, HIF1A, HINT1, HK1, HK2, HMGN2, HMOX1, HNRNPF, HNRNPH1, HNRNPK, HNRNPR, HOPX, HP1BP3, HRAS, HS6ST1, HSD17B4, HSP90AA1, HSPA14, HSPA1B, HSPA4, HSPA5, HSPA8, HSPA9, HSPB1, HSPB8, HTRA1, IAH1, ICAM1, ID1, ID2, ID4, IDH2, IDI1, IER3, IER5, IFI30, IFI44, IFIH1, IFITM1, IFITM2, IFNGR2, IFRD1, IGFBP2, IGFBP7, IGSF3, IL17B, IL18, IL33, IL6R, IL6ST, ING5, INHBB, INSIG1, IPO5, IQGAP2, IRAG1, IRS2, IRX1, IRX2, ITFG1, ITGA1, ITGA6, ITGA8, ITGB1, ITGB6, ITM2B, ITM2C, ITPR1, ITPR2, IVNS1ABP, JAG1, JAG2, JAK1, JAM3, JMJD1C, JMY, JUN, JUNB, JUND, KCNH1, KIF13B, KIF1B, KIF5B, KIRREL1, KIT, KITLG, KLC3, KLF10, KLF2, KLF4, KLF6, KLF7, KLHL24, KLHL29, KMT2A, KRAS, KRT14, KRT15, KRT17, KRT18, KRT19, KRT23, KRT5, KRT8, KRTCAP2, LALBA, LAMA1, LAMA4, LAMA5, LAMB1, LAMB3, LAMC1, LAMC2, LAMP1, LAMP2, LAPTM4A, LARS1, LBP, LCN2, LDHA, LDLR, LEFTY1, LGALS7, LHFPL6, LIFR, LIMA1, LMAN1, LMAN2, LMNA, LMO1, LMO7, LMOD1, LPCAT3, LRP1, LRRC8C, LRRFIP1, LTBP1, LTBR, LUZP1, LY6E, LYN, MAFB, MAFG, MAGI2, MAGI3, MAN1A1, MAN1A2, MANSC1, MAP1B, MAP1LC3A, MAP2K1, MAP3K20, MAP3K6, MAP4, MAP4K4, MAP4K5, MAPK14, MAPKAPK3, MAPRE1, MARCKS, MARCKSL1, MAT2A, MATN2, MBNL2, MDFIC, MDH1, MDH2, MDK, MDM2, MERTK, MESD, METAP2, METTL9, MFGE8, MGLL, MGP, MGST1, MGST2, MIA, MICOS10, MID2, MKNK2, MME, MMP2, MORF4L2, MRFAP1, MRPL12, MRPL20, MRPS21, MRPS6, MSN, MSRB1, MSRB3, MT-ATP6, MT-CO1, MT-CO3, MT2A, MTCH1, MTHFD2, MTMR10, MTSS1, MUC15, MUSTN1, MYB, MYH11, MYH14, MYL12A, MYL12B, MYL6, MYL9, MYLIP, MYLK, MYO5C, MYO6, MYOF, NAA25, NABP1, NAMPT, NARS1, NAV1, NBL1, NCOA1, NCOA7, NCOR2, NDFIP2, NDRG1, NDRG2, NDUFA11, NDUFA12, NDUFA2, NDUFA5, NDUFA7, NDUFB11, NDUFB2, NDUFB5, NDUFB8, NDUFB9, NDUFC2, NDUFS8, NECTIN1, NECTIN2, NECTIN4, NEDD4, NEDD8, NEDD9, NEO1, NEXN, NFAT5, NFIB, NFKB1, NFKBIA, NFKBIZ, NFYB, NGEF, NHERF1, NIBAN1, NIBAN2, NKTR, NNAT, NOLC1, NOP53, NOP56, NOP58, NOTCH1, NPDC1, NPTN, NR4A1, NRARP, NRDC, NRG1, NRTN, NSMCE4A, NT5E, NTN1, NTRK3, NUCB1, NUCKS1, NUDT4, NUP98, OAZ1, OCLN, OGFRL1, OLAH, OSMR, OTUB1, OVOL1, PAK6, PALM2AKAP2, PAM, PAPSS1, PAQR6, PARD3B, PARD6G, PARK7, PAWR, PBXIP1, PCLO, PCNA, PCP4, PDCD10, PDCD6, PDE4B, PDGFA, PDK4, PDLIM2, PDLIM3, PDLIM4, PDLIM7, PDPN, PDZRN3, PEBP1, PEG3, PERP, PFDN2, PFDN4, PFKP, PFN1, PGAM1, PGF, PGK1, PGRMC1, PHB1, PHLDA3, PHPT1, PIK3CA, PIK3CB, PIK3R1, PITPNA, PKN3, PKP1, PKP4, PLAAT3, PLAT, PLCE1, PLEC, PLEKHA4, PLET1, PLIN2, PLK2, PLK3, PLOD1, PLPP3, PLS3, PLSCR1, PLXDC2, PMEPA1, PNISR, PNRC1, PODXL, POFUT2, POGLUT1, POLR1F, POLR2F, PPFIBP1, PPFIBP2, PPIA, PPIAL4D, PPIB, PPIC, PPIG, PPM1D, PPP1CC, PPP1R12A, PPP1R14A, PPP1R15A, PPP1R2, PPP2CB, PPP2R3A, PPP4R2, PRDX1, PRDX2, PRDX3, PRDX5, PRDX6, PREX2, PRICKLE2, PRKAR2B, PRLR, PRNP, PROS1, PRPSAP1, PRR7, PRSS22, PSMA1, PSMA3, PSMA4, PSMA7, PSMB1, PSMB2, PSMB3, PSMB4, PSMB9, PSMD1, PSMD12, PSMD2, PSMD8, PTBP2, PTGDS, PTGES3, PTGFRN, PTMA, PTMS, PTN, PTPN1, PTPN11, PTPN13, PTPRZ1, PUF60, PURB, PVR, PXDC1, PXN, QSOX1, RAB10, RAB20, RAB21, RAB38, RAB5IF, RAB8B, RABGEF1, RAI14, RAN, RASD1, RASGRP3, RASL11A, RASSF1, RASSF3, RASSF4, RB1, RBBP6, RBBP7, RBBP8, RBM3, RBP1, RBPMS, RCN2, RECQL, REEP3, RELA, RELN, REXO2, RFLNB, RHEB, RHOB, RHOV, RHPN2, RIOK3, RIPK1, RIPK4, RND1, RND3, RNF7, RNH1, RNPS1, ROBO2, ROCK1, ROCK2, ROMO1, RPL22L1, RPS6KA1, RRAGA, RRAS, RRBP1, RTN4, RUNX1, S100A10, S100A16, S100A6, SAMD4A, SAR1A, SARAF, SAT1, SBDS, SCD5, SCG5, SCNN1B, SDC2, SDC4, SDCBP, SDF4, SDHC, SEC11A, SEC61B, SEC61G, SEC63, SECISBP2L, SELENOF, SEMA3C, SEMA5A, SEMA6D, SERBP1, SERF2, SERINC5, SERP1, SERPINB9, SERPINE1, SERPINH1, SESN2, SESTD1, SF3B1, SFR1, SFRP1, SFT2D1, SGK1, SH3BP4, SHANK2, SHISA5, SHROOM3, SIK1, SIN3B, SKP1, SLC14A1, SLC20A1, SLC25A25, SLC25A3, SLC25A4, SLC26A2, SLC2A1, SLC30A4, SLC38A2, SLC39A1, SLC39A6, SLC3A2, SLC45A3, SLC5A8, SLC66A2, SLC6A14, SLC7A1, SLC7A11, SLC7A5, SLIT3, SMAP1, SMARCA1, SMARCA2, SMARCC1, SMARCE1, SMCHD1, SMIM14, SMIM3, SMS, SMTN, SNAPC3, SNORC, SNRNP200, SNRPB, SNX18, SOCS3, SOCS5, SOD2, SORBS1, SOX10, SOX9, SPAG9, SPARC, SPCS1, SPCS2, SPCS3, SPECC1, SPG21, SPHK1, SPRED1, SPRY1, SQLE, SRF, SRP14, SRSF3, SRSF5, SS18, SSR1, ST14, ST3GAL1, STAT5A, STIM1, STMN1, STOM, STX12, SUB1, SUCLG2, SUCO, SUPT6H, SUSD6, SUZ12, SVIL, SWI5, SYAP1, SYNM, TACC1, TAF3, TAF7, TAGLN, TAGLN2, TANC2, TARS1, TAX1BP1, TBC1D9, TCEA1, TCEAL9, TCF7L2, TEAD1, TES, TF, TFAP2B, TGFB3, TGFBR3, TGM1, TGM2, THBS1, THOC7, TIAM1, TIMM23, TIMP1, TIMP2, TINAGL1, TKT, TLN1, TLN2, TM2D1, TM4SF1, TM9SF2, TM9SF3, TMA7, TMED3, TMED7, TMED9, TMEM123, TMEM150C, TMEM200C, TMEM38B, TMEM47, TMPRSS2, TMSB10, TMSB4X, TNFRSF12A, TNFRSF1A, TNRC6A, TNS3, TOB1, TOB2, TOMM20, TOP1, TP53, TP53BP2, TP53INP2, TP63, TPBG, TPM1, TPM2, TPM4, TRA2A, TRA2B, TRAPPC10, TRIB1, TRIB3, TRIL, TRIOBP, TRMT6, TRPS1, TSC22D2, TSC22D3, TSHZ2, TSPAN2, TSPAN3, TSPAN6, TSPO, TSR1, TTC28, TUBA1A, TUBA1C, TUBB2A, TUBB4B, TUBB6, TUSC3, TWSG1, TXN, TXNDC17, TXNDC5, TXNIP, TXNRD1, U2AF1, UAP1, UBC, UBE2E3, UBE2K, UBE2M, UBE2Q2, UCP2, UGDH, UGT1A1, ULK1, UPK1B, UQCR10, UQCR11, UQCRC1, UQCRFS1, UQCRH, UQCRQ, USO1, USP14, USP37, USP47, USP7, UTRN, VAMP3, VAPA, VASP, VAV3, VCAN, VCL, VDAC1, VGLL4, VIM, VMP1, VPS13C, VTCN1, WDR43, WEE1, WFDC2, WLS, WNT4, WNT5B, XDH, XRN2, YAF2, YBX1, YTHDF1, YWHAB, YWHAG, YWHAH, YWHAQ, ZBTB20, ZC3H15, ZCRB1, ZFAND2A, ZFP36, ZFP36L1
